Paper: PMC4041749
Gene lists read by software from the paper's tables and supplementary files (Rummagene). Names were converted to human gene symbols, whatever the organism studied; row order is not kept.

Column: pone.0098578.s007.doc-0-Symbol
Caption: as an internal control gene [37]. Primer sequences were designed using Primer 5 (ref. **Table S1**)  Primer sequences used for qRT-PCR.(DOC)  Click here for additional data file
Genes (11): ACACB ADRA2A CLU CYP17A1 FABP4 GGACT HMGCR HSP90AA1 LBR PTGS2 THRSP
